Paper: PMC10251600
Source: Rummagene, which extracts columns of genes from supplementary tables. Genes are given as human symbols even where the study used another organism, and not in the table's order.

Column: 13321_2023_728_MOESM1_ESM.docx-0-Name; 13321_2023_728_MOESM1_ESM.docx-1-Target; 13321_2023_728_MOESM1_ESM.docx-2-Target; 13321_2023_728_MOESM1_ESM.docx-3-Target
Caption: Dataset sizes range from 8**1**  Additional file 1: Table S1. Detailed statistics on the selected 46 targets, listing their Uniprot ID, the number of unique molecules, the average pK value (range in brackets), pK standard deviation and for which liabilities the target is relevant for. Table S2. Detailed performance of generated models. The Pearson correlation coefficient (R), the R2 determination coefficient and the Root Mean Squared Error (RMSE), are reported for each type of validation: validation set (external), fivefold cross validation (CV), bootstrap and y-scrambling. Figure S1. PCA loadings plot. Figure S2. PCA explained variance plot. Figure S3. Extended version of Fig. 4-a. Pairwise comparison of the 46 datasets pACTIVTY distributions computed by Kolmogorov–Smirnov statistical test. The color scale has been normalized between 0 and 1: higher values (red) indicate that the given datasets pair show significantly different distributions, as opposite to values closer to 0 (blue). Figure S4. Extended version of Fig. 4-b. Pairwise average Tanimoto similarity among the compounds of the given datasets pair. The color scale has been normalized between 0 and 1: higher values (red) indicate that the given datasets pair show higher chemical similarity, as opposite to values closer to 0 (blue). Table S3. Dataset size, IC50/Ki measurements correlation and performance comparison between Combined, IC50-only and Ki-only models. Figure S5. Plot of R2 performances of Table S3. Figure S6. External validation performance in terms of R2 (a) and RMSE (b) according to different train/test splitting strategies. Stratified bar (grey) is referred to R2ext in table S2. Table S4. ProfhEX benchmarking against already published models. Figure S7. Comparison of ProfhEX performances (in terms of cross-validated RMSE) against the models published in the work Cortes-Ciriano [76]. Figure S8. Comparison of ProfhEX performances (in terms of cross-validated ROC AUC) against the models published in the works of Yao et al. [77] and Mayr et al. [31]. Figure S9. Comparison of ProfhEX performances (in terms of balanced accuracy) against the blind dataset selected from Bosc et al. [35]. Figure S10. Enrichment factor performance on the CDDI database. Plots a) and b) depict the enrichment factor and AUC based on liability group scores; whereas c) and d) depict the enrichment factor and AUC for the individual targets. EF has been computed at 1, 5, 10% cutoffs. Table S5. List of 536 pre-registered, registered and withdrawn drugs taken from Cortellis Drug Discovery Intelligence database
Genes (46): MAOA, SLC6A2, HTR2A, PDE3A, OPRK1, PPARD, HTR1B, EDNRA, CHRM3, ESR1, ADORA1, CNR1, PDE4D, PPARG, DRD2, PPARA, AVPR1A, ACHE, PTGS1, AR, ADORA2A, ADRA2B, ADRA1A, OPRM1, ADRB2, HTR2B, OPRD1, HRH2, ADRA2A, HRH1, DRD1, CCKAR, HTR3A, CNR2, SCN5A, LCK, ADRB1, CYP19A1, HTR1A, CHRM1, PTGS2, NR3C1, KCNA5, SLC6A3, KCNH2, SLC6A4
